Paper: PMC10362286
Gene lists read by software from the paper's tables and supplementary files (Rummagene). Names were converted to human gene symbols, whatever the organism studied; row order is not kept.

Column: mmc1.docx-0-Name
Caption: Multimedia component 1
Genes (7): CEPT1 FASN GAPDH GPD1 LPCAT3 MBOAT7 SREBF1
